Paper: PMC9975575
Source: Rummagene, which extracts columns of genes from supplementary tables. Genes are given as human symbols even where the study used another organism, and not in the table's order.

Column: Table_2.docx-0-Gene
Caption: The associations between the 72 SNPs and SC susceptibility are shown in **Supplementary Table 2**  Click here for additional data file
Genes (38): BAX CDK10 CDKN1B CDKN2A CDKN2B CLPTM1L CYBA EIF2S2 ERCC1 ERCC2 ERCC6 GC GSTP1 HERC2 IL10 IL6 LURAP1L MC1R MMP1 MMP8 MTAP MTHFR NCOA6 OCA2 PARP1 PDCD1 PTGS2 RAC1 RALY SLC45A2 SOD2 SOD3 STAT3 TNF TP53 VDR XPA XRCC1

Column: Table_3.docx-0-Gene
Caption: **Supplementary Table 3**  Click here for additional data file
Genes (19): BCL2 CDKN2B CYBA EIF2S2 EPHX1 ERCC1 ERCC6 IRF4 MMP1 MTAP SLC45A2 SOD2 SOD3 STAT3 TERT TNF VDR XPC XRCC1
